Paper: PMC11020452
Source: Rummagene, which extracts columns of genes from supplementary tables. Genes are given as human symbols even where the study used another organism, and not in the table's order.

Column: 12943_2024_Article_1992.nxml-Table_2-Target_Gene
Genes (5): AXIN2 EEF1A1 GADD45A JAG2 TPRG1L
